Gene lists read by software from the paper's tables and supplementary files (Rummagene). Names were converted to human gene symbols, whatever the organism studied; row order is not kept.

Genes (1360): ECHDC2, CXCL2, RPSA, GPCPD1, ANKRD28, NEU1, DCBLD2, CEBPZOS, ANKRD10, RPL10, FBXL5, RPS6KA3, FUCA2, PSMA4, DRAM2, AP3B1, H2AZ1, NT5C, B9D2, AGTRAP, STAG2, CD14, VMA22, MOSPD2, NAPEPLD, NAV3, CCDC82, PARP12, GOT2, MED13L, SMARCA2, DDHD1, PIGP, MT-ND4, PARM1, NDUFS7, GYG1, ADAM8, CDS2, PSMA3, ENG, CYCS, RPL7, PSMD12, SNRPF, RAB2A, FAM177A1, UBE2S, PGAM5, IL10RA, PCBP2, PLEKHF2, USP1, SMC1A, MOB1A, ZCCHC8, USE1, PSMD2, TMA7, ITGB2, ARHGDIB, EMC7, SMC2, FCGR1A, DAPK1, NFKBIZ, EMP3, LFNG, TSPAN31, NDUFV2, SLC25A4, EPB41L2, PNISR, HILPDA, UFSP2, BBS4, PSPC1, FLI1, COX6C, CAVIN1, S100A13, RPL27A, B4GALNT1, RPL10A, MMP19, NUP98, DUSP2, ATP1A1, OSBPL9, FNDC3A, ATAD2, USP5, SLK, COX6A1, EZR, DPYD, ANXA4, VMP1, ELL, S100A6, HEXIM2, ATP6V0A1, VDAC3, RTCB, ACSS1, MYDGF, H3-3A, AHNAK, ACSF2, RPL6, CHMP5, GAS7, IFT25, TAF7, MPG, METTL1, ZNF512B, HACD4, GNS, ZNF326, NQO2, FHL3, PIK3IP1, TXNIP, RPL36AL, H1-4, SNX10, PADI2, TGIF2-RAB5IF, STAT5B, RBM47, MRC1, ADSS2, RPL21, ATXN7L3B, SPP1, UBE2L6, ZFP36L1, SDE2, SLC25A5, MT-ND5, SH2D6, XPA, ZEB2, ARG1, ANKRD66, PRPF8, CTSH, VEGFA, SIGLEC1, ZNRD2, RAD23A, SERPINB1, RPL23A, POLR2G, STEAP3, UPF3B, NDUFS5, ADGRG3, OSBPL11, ACAA1, TAF1D, EIF2A, MOV10, CDC42EP3, PSMB8, MSMB, C2orf68, SRXN1, ECM1, CTSD, COMMD5, PDCD1LG2, NDFIP2, RAB32, RPS12, RFTN1, HK3, GNB4, SS18L2, TSR2, TFEB, SORL1, EEF1A1, IRF7, NFKBIL1, MTSS1, MOCS2, MPC2, ATP5MC2, AHCY, PSMC2, TMEM92, RB1CC1, ARF5, HSPA13, CD68, IRF2, SNAPC1, PKN2, PHF3, ACSL4, PTPN6, CALM2, GNG2, HCLS1, MAP3K1, TAX1BP3, H2AC20, ARF6, GSN, SH3BGRL3, NAMPT, PHF11, KIZ, PPP4R2, GSTK1, CIDEB, ITCH, MAP1LC3A, WBP1L, RPS6, PPP3CC, CASP8, SLC6A6, TUFT1, SLC71A2, NR1D2, ALDH2, PSMD14, YIPF6, NAT9, RDX, RNF169, RPS26, PLD3, SLC8A1, CHMP4B, ISYNA1, LPL, ITPRIPL2, MFSD11, BMP2K, ZFC3H1, HCK, SCPEP1, REV3L, PTGES, PPFIA3, PRCP, CA13, NDRG1, PRRG4, COPS2, THYN1, PITHD1, RELL1, PLEKHA2, SLC2A5, CD48, GALNT6, MROH1, OXR1, NPEPPS, NOB1, ARF4, GHITM, RCAN3, SAMD4A, TIMM13, SMAD5, SMPDL3B, FBXO39, PRR5, TRAPPC4, ZBED1, DDA1, GCA, GLA, LBR, RBM8A, MT-CO2, BAK1, DCTN6, RUFY1, EEF2, SF3B1, CTSS, FGD4, EPHX1, RHOC, HYI, AKAP7, A2M, CLUH, CORO1B, PICALM, MAMDC2, ABHD2, PLIN3, DRC12, NIPSNAP2, UBXN1, RNF114, CNOT6L, BRI3, SLC46A3, LYST, USP18, OSBPL8, RPL5, MDM4, TTC3, ALAS1, ARL4C, ZNF655, CFD, CHPT1, PSMB2, ZNF277, PSMB1, TET2, PCBD2, OLFM1, YBEY, BTK, SMC6, DDX55, RPL35, ADRM1, ADAM10, CSGALNACT2, OGFRL1, NAAA, PSMD4, PDIA4, MT-ND1, NELFE, PIP4K2A, CEBPB, PRDX3, EMILIN2, RPS10, ZNF251, RNF135, HMOX1, UQCC5, TIPE2, RAB7B, CTSZ, IFIH1, CLCN7, AMBN, MGST3, MAP3K3, TBPL1, CHP1, GMPS, MED10, RNF166, PSMD1, CNBP, TNFAIP8, ACYP1, FAM120B, RPS23, VPS54, STXBP5, ARG2, ADGRE5, SIAH1, ABHD6, ITGAM, FCHSD2, FAM8A1, EEF2K, NMI, C5AR1, GCLM, CYP27B1, ACAA2, CFLAR, IDUA, ACO2, RGS10, DMXL2, PMAIP1, TMEM51, ENTPD1, CXCR4, RPS13, ARID1A, METRNL, COL4A2, HERC6, PPP1R13B, PPIB, ATOX1, SKI, ZDHHC9, AGTPBP1, HFE, CUEDC2, ACP2, APPL1, BCL2A1, ZNFX1, PSMA5, GPR137B, C1orf122, RPS16, TMEM243, PNP, DCTN2, C2CD5, TSPAN12, KLF13, POLR2K, FCAR, SPCS1, LGALS1, MT-ND4L, MRPL17, RPL22, MTERF3, DALRD3, GPX1, RNASEH2A, MCUB, WBP2, EIF4A2, CALM3, PLP2, STRIP2, STARD3, CD320, HDAC1, MAP1LC3B, TMEM65, PGRMC1, EHD1, SSH1, CHD3, LENG8, DYNLL2, SMPD1, AMPD3, GOLGB1, LPIN2, SQSTM1, SMAD2, MRPS11, DCXR, SNAP23, PIM3, PAXX, UBTF, MAP2K1, AMIGO3, ADGRG6, NSD2, FUNDC1, BRD3, CASP1, ZFP36, POLR1D, COMTD1, C6orf120, OXA1L, PPP1R3E, RHOQ, COQ10B, IFRD1, FXR1, LPGAT1, NPC1, S100A11, SART1, ABCB10, EBNA1BP2, AIFM2, FAXDC2, ACSL5, IFI6, HINT1, EMC6, TFEC, TRAPPC6B, SAR1A, CTSB, LRPPRC, YPEL3, PPARG, ATF6, TCF25, SLC1A3, SORD, NOTCH2, CYP7A1, RPS4X, UBXN11, PFKP, MDFIC, CALR, SLC39A8, PGK1, MPP1, AIMP1, CARHSP1, TBCA, ZBTB7A, ATP2A3, DESI1, OCSTAMP, UBXN6, SPSB2, STAT1, EPB41L3, NAP1L1, DDIT4, ITM2B, NQO1, CISD2, RPS11, PSMA2, DDX17, ADNP, SLC31A1, RMP64, MT-ND3, MT-ND6, PRKAR1A, FKBP15, RASA2, TRAF3, PGLYRP2, MX2, ADCY4, EIF3H, CD37, SCRG1, CYB5A, RALA, TKT, MTCP1, EVI5, TRIM22, BHLHE40, FAM13B, MXD1, POLM, TMEM86A, IRF5, P3H1, TLN1, GOLGA4, PLAUR, PTPRC, CST3, TMEM245, IPO7, PRKCD, TMEM63B, SVIL, PIGK, POP7, PTBP3, GSDMD, CEBPD, AOAH, IER5L, GUCY1B1, REEP5, MIMS2, RACK1, ALOX5AP, PSAP, UBQLN1, MAF, CAPN1, ACP1, ITIH5, KPNA2, ZC3H7A, GRK6, SULF1, HNRNPAB, IL1RAP, TIMP1, MT-CO3, SF3A1, COX7A2, HNRNPDL, DOCK10, MRPL12, SNX6, NFKBIB, BDKRB2, EVI2B, SPART, CLASP2, NCF4, TASOR, RGCC, DOK3, VIM, DNAJA1, RNPEPL1, TIMM8B, GLUD1, NR3C1, UNC119, SUCLG1, LCP2, CCDC50, MAD2L2, STX12, ETS2, BNIP3, S100A4, RNF126, SGK1, JDP2, LAMTOR2, ST3GAL6, IFIT1, TNIP1, PSME3IP1, OGFOD2, FXYD6, TRAPPC5, EDEM2, ZNF644, FERMT3, HAX1, LIPA, TRIM28, NFIL3, TMEM259, CXCL8, SERBP1, RPLP2, TBC1D2B, ACSL1, PPP1R18, CCDC32, IFI44L, FABP3, ATP2A2, CCDC107, DHX29, TNFAIP6, ADGRE1, CYBB, GSTO1, RPL37, STX11, ASAP1, MRPL41, LGALS3, ALG13, EPS15, AAGAB, FH, TUBB2B, MYL6, TGFB1, RBBP6, HTATIP2, TWF2, ESRRA, PSMF1, RPL7L1, NUS1, SCIMP, IDH3G, COPG2, LAS1L, PRDX6, ACACA, ARHGAP9, EIF3K, NCOA4, SPTBN1, PJA2, EEF1D, FZD4, SAMD9, IMP4, C21orf91, RASSF4, SDCCAG8, SPTLC2, ANKRD33B, DBNDD2, SLC15A3, RPS21, RPS15, LGALS3BP, CMBL, TMBIM1, KXD1, SPCS3, KPNB1, IFIT5, ARHGAP25, HSBP1, DHRS11, SRGN, EIF4E, RPL27, LSM2, ACAT2, MAZ, ZNF622, PGM2, AFF1, SLMAP, AOPEP, MSR1, CAMK4, IL10RB, ACP4, MED31, USP4, NUDC, PARP14, ZFP2, CYP20A1, TNIP3, PRXL2A, MYO1D, HPS4, RIN3, PRDX2, AGAP3, STAG1, SPINT2, ANAPC16, MERTK, DCTN3, RASA1, TMEM50A, PLAC8, S100A8, MREG, PFKFB3, YWHAQ, GPX4, DCAF11, ETV3, AP2A2, PIK3CA, CREBRF, S100A12, SLC7A11, TGFBR2, RSRP1, HSD3B7, CREG1, NIPSNAP3B, OAS2, C1QA, IVNS1ABP, PML, SUSD6, CYB561D2, SLC25A17, GPNMB, RAB8A, HSPB6, RPS28, MRTFB, TFRC, CCNB1IP1, SLC16A6, CBR3, ABCC5, SAT1, SLC2A13, NOL10, CASP3, CSF1R, CENPC, CPPED1, PSME1, ACAT1, APPL2, MIIP, ARHGAP45, IFITM3, UPP1, RPS3A, CD274, ACTG1, MMD, GCNT1, ZFAND5, VRK2, CREB3L2, DHRS1, DNASE1L1, MAIP1, UBL3, MT-CYB, LARP4, DYNLRB1, AKR7A2, SURF4, PSMC4, PSMD5, TSLIG3C, PTPN18, HMGN3, MID1IP1, GSR, RGS4, HERC5, UBAP1, SLC25A24, MX1, MDH2, PET100, CTSC, CD53, FNIP2, EIF3D, GNAI2, CRLF3, METTL23, NFAM1, FKBP4, B9D1, GLT8D1, STK16, NDUFS8, NAGLU, KAT8, CNDP2, PSMA7, BLNK, SDC2, FOS, KMT2C, PPBP, RPS5, ENO1, NPC2, TMEM141, PSMA6, LYN, EHF, FCN1, EGR2, PFDN2, SPAG8, RPS6KA5, BHLHE41, TMOD3, SSR4, IFI30, TMEM50B, ELOVL7, CYP1B1, PDE3B, PTPRJ, ODC1, HIF1A, LMBRD1, POMP, B2M, RPS20, EPSTI1, GNB5, NIBAN1, EIF1, SOD1, DHRS3, UQCRC2, UBASH3B, NXPE3, KDELR1, RPS8, GPR180, ECD, RPL30, SCD, CYP4V2, SPG21, PLIN2, B3GAT3, SLC16A3, ERO1A, LXN, TNRC6B, TBC1D9, TSSK4, MTRES1, PYCARD, FAM111B, KARS1, TAP1, FMNL3, ARID1B, PSMD13, TPD52, B3GNT3, TRIM24, PAFAH1B3, USP36, PSMD11, SLC25A3, RPL34, LRPAP1, SLC39A10, CCDC167, PLBD2, TMEM223, MGST1, FOLR1, STK38L, ATP6V0B, CAMK1, RPL19, ZNF580, S100A9, RPL11, RPL23, RPLP0, CD163, RNF123, ATAD1, SPEN, TLE3, TGFA, BDH2, MEF2A, BST2, APOE, COX6A2, USP14, GMFG, SESN3, ARL5A, RPL8, PANK3, TPI1, MCM10, IFNGR1, SAP30, CDA, CDC26, LAMP2, BRD9, TOMM7, SNX9, APC, SEMA7A, COX15, FYN, SLC49A3, SLC25A28, NKTR, ATP6V1E1, CD44, EIF3L, N4BP1, GRK5, SUN2, MITF, DMAC2, TNFSF12, SPTLC1, LMNA, NMT1, CRTAP, BAG3, OSTM1, GIMAP8, UGGT1, CCDC88A, VPS13C, NCF1, MAK16, WTAP, OTULINL, SH3KBP1, MANBA, DOCK2, GM2A, UNC93B1, RPS9, LONRF3, UXT, CHD9, FCER1G, P4HA1, RARA, RTRAF, ARSG, COMMD6, EIF4EBP1, ACVRL1, QPCT, ARRDC4, HNMT, MOB4, LONP2, CPNE1, MAP2K7, FNBP1, UQCRC1, RPS14, HSPA5, MVP, SAP30L, UBE2M, TIMP2, PGRMC2, EIF4G3, LRP1, PSMC3, HSD11B1L, LAPTM5, DENND2D, HNRNPA2B1, LRRC8D, RPL3, EVL, MT-ND2, MT-ATP6, MED11, RSAD2, EFR3A, TOR4A, DDIT3, CALU, FTL, SETD2, SLC3A2, PSMB7, RPS6KA1, RPS3, PLXNC1, PDCD4, CSTB, POR, PSMD3, FUS, RHOG, IRS1, BMF, NSMCE1, RPP25L, MDK, ANGPTL4, CANX, TOR1AIP1, RAC2, CAMK2G, NFKB2, BTG2, RFFL, LEPROT, TBC1D20, TMED5, SPTSSA, SDHB, CACUL1, IER3, TGS1, PAQR8, EEF1B2, TPGS1, ACOD1, ARHGEF10L, IFIT2, MED6, KLF3, DDX39B, UBB, LRRFIP2, RELB, ZFP36L2, RPS18, PTPN1, RAD9A, WARS2, MSN, RPS7, FGD2, TMED10, TNIK, RPN2, SLC11A2, ATP5F1E, PSMD7, MCMBP, C1orf52, PLAC9, ZC3H12A, COX4I1, TMEM106A, DNASE2, RPP38, ALCAM, MKNK1, ANG, MBIP, MRPS18A, BPNT2, STX3, CD9, TBC1D9B, SLC66A1, MYO1F, PIK3C2A, CITED2, MBNL3, PEX13, EIF3F, PSMB6, EIF3E, PKIB, TAOK2, NIN, MAFG, ABHD4, GTF2I, TESC, TNFAIP2, CD302, PLA2G7, B3GNT5, KIAA0513, MGAT5, OXCT1, GAPDH, FCHO2, EIF3G, EMC9, ILRUN, CYFIP2, EPCAM, TPST2, SMPD2, ATP6V1B2, MGMT, UBE2R2, LRCH4, BKGD, TUBA1B, CPSF3, MRPS25, BIRC3, CUX1, AGPS, SETX, SSR2, VCP, LAPTM4A, ARV1, DYNLT3, NCLN, SLC26A6, PKN1, TECR, ENTPD5, FRMD4A, MORC3, PLEKHO2, LNPEP, DNAI3, RESF1, KRCC1, SLC25A6, DOCK4, GLIPR1, TNFRSF1A, ITSN1, C3, C1QB, PSMB4, TOB2, GOLM1, TMEM59, MRPL52, NPLOC4, TAPBP, PIK3CB, C2, DENND2A, MARCKS, HCST, IL23A, NSFL1C, RNF20, CAPZB, HS6ST1, RDH14, RIGI, DMAP1, CARD9, SMAD4, CLEC2B, SRGAP1, TNFAIP3, TNFSF10, SLC16A7, MBNL1, ATOSA, PSMC6, STARD3NL, DDX21, ID2, ELF2, IFI35, ATP6V1F, BPNT1, ITGB5, ZNF322, DEDD, PHACTR1, GLIPR2, COX7C, BAG1, ARL6IP1, ESD, GFOD2, ATP6V1G3, EIF2B2, IL1A, VCAN, HSD17B8, ATP6V0D1, HBEGF, NUCKS1, BAD, CLEC7A, SOD2, TM6SF1, MED8, TXNRD1, NDUFS3, STIM1, PSMB3, HVCN1, FUOM, ERAP2, DPY19L3, ZNF703, SYNE2, ISG15, SRSF7, RBM12B, RPL38, HACD2, GALK1, MRPL16, ISOC1, CMPK2, RPL32, C12orf57, RNF213, GUSB, BATF, SARAF, ICAM1, TREX1, STRBP, FCN2, GDE1, PIM1, AXL, MTCH1, PKM, ZHX1, MANF, SERPING1, APIP, NDUFAF8, GPD1L, PRDX5, GLS, IRF8, NUPR1, ATP5PO, CD52, THEMIS2, CINP, SLC31A2, PLXDC2, MRAS, SHISA5, H2AC4, SMPDL3A, MGAT1, OPTN, CCNL1, CGAS, ANTKMT, ARRB1, HNRNPD, RAC3, PSMB9, DUT, SIPA1, TNFRSF1B, ENTPD7, C1QC, TSTD1, IFNAR1, MRPS33, LMAN1, PPP3CA, LRRC59, CCL5, SPSB3, VSIG4, KIF1B, TRPV2, GGH, TMBIM6, COTL1, CLDND1, TRAF3IP3, SPRED1, OGFOD3, HHEX, NFKBIA, ST6GAL1, WASHC4, DHX58, ENPP1, SLC23A2, LDHA, NAA38, TMX4, VCPKMT, IL18, SCARB2, AVPI1, FAIM, GPAT4, PLEKHA3, WAS, HDAC5, TYSND1, LIMA1, PARP9, ATP2B1, GAPVD1, LPP, DTX3, SEMA4D, PNRC1, XPR1, INSIG1, IQSEC1, RPL7A
Column: pnas.2201288119.sd03.xlsx-Sheet1-Unnamed_46

Genes (663): IFRD1, SLC39A8, SDHAF1, KLHL5, HIP1R, PIM2, SRSF6, AHCTF1, RASSF2, RND3, EVI2B, SNAPC1, PLXND1, PCNA, RSBN1, RASSF5, FGD4, EHD1, SLC36A4, BPNT2, USP12, NRP2, MRPL36, UBTD1, CALCOCO2, SH3BP5, WASF2, CD14, C1orf174, CDIPT, BAZ1B, CHD3, RDH14, NRIP1, TRAF3IP3, CHKA, DAAM1, TMEM106A, ID3, RIC1, RBPJ, SLC46A2, JDP2, BIRC3, DDIT3, DDX5, MX1, GIMAP8, TOR4A, CBR3, IPMK, DRAM1, ARSG, LGALS8, LAMB1, MED11, GADD45B, TSPAN14, AXL, RNF19A, TBK1, COXFA4L3, KCTD6, SFPQ, DCLRE1C, HMG20A, THUMPD1, TIMP1, RASA1, MDFIC, REST, PTGS2, TFEB, SAP30L, FYCO1, TMEM60, ARF6, PMP22, VPS26C, CYB561D1, USP1, EMILIN2, PTPN6, DLGAP5, TESK2, FBXL5, GPN1, PALS1, IQSEC1, ACOD1, ZNF395, NEK6, C11orf68, ARHGAP9, PPTC7, CCR1, CA13, PIK3AP1, GIGYF1, AMPD3, TANK, FAS, KDM3A, MTRES1, STK38L, ADORA2A, DUSP1, RAB11FIP2, IRAK2, RASSF4, MXD3, TBC1D2B, IDO1, LITAF, MAP3K8, KAT8, SDE2, APPL2, TRAF3, STEAP3, NADK, DENND4C, IL27, SH3BP2, DCUN1D3, WTAP, REL, ABCC5, RGS4, MED1, ARAP2, WDR43, ATXN2, HDIP1, TLR4, UPP1, ABCB10, RBM12B, NDRG1, RFFL, CHIC2, TP53INP1, IKZF5, HS6ST1, CENPC, SMOX, VCAN, CNOT6L, MTMR1, ELF4, RAB9A, FAM8A1, AGAP3, ALAS1, RBM18, RUNX1, NASP, ID2, RNF38, GPR84, MAZ, HBEGF, SESN3, LCORL, TM2D2, NBR1, NFKBIA, ARL5B, JADE1, POLM, SIAH1, HMGB2, NAPEPLD, GRAMD2B, CCL20, LRCH4, TSSK4, PTGR3, CYRIA, ECI2, DAGLB, TEC, EYA3, SRFBP1, STAT5A, GPANK1, PHF20, TNFAIP2, POFUT4, SPIN1, RPP25L, EGR2, SERTAD2, EDN1, TAB2, VHL, JOSD1, LONRF1, ANKRD22, SPG21, PIK3CG, ICAM1, TNIP1, SIK2, SLC11A2, MAP2K7, PNP, AFTPH, EFNB1, MGA, SQSTM1, ACSS1, TOB2, SSH1, CD80, ZNFX1, CLEC2B, B3GLCT, H2AC4, BLNK, RPIA, RGS10, GLUD1, IWS1, SLC16A6, NFKB2, B4GALT5, PLAUR, CSNK1G3, AFF1, FNIP2, PRKCD, WDR74, SMPD2, CLIC2, ZC3H12C, VPS37B, BMP2K, MIDN, DUSP16, PPIF, EFNB2, RESF1, COQ10B, GAPVD1, RPRD2, RNF135, BCL2A1, ARRDC3, PDIA3, SEMA4D, ECD, MALSU1, IER3, TMEM86A, HSPA13, SQLE, MDM2, RPP38, B9D2, SOCS3, CCL11, LTA4H, GCH1, METRNL, ODC1, DDI2, TLR2, USP37, ATG2A, ZNF322, TMEM65, NEXN, TIPE2, MAP3K11, SDC4, HMOX2, PPP3CC, GTF2I, ZFYVE21, NOL4L, TRIM59, CLOCK, TPMT, SLC25A33, ACTB, LPIN2, ATP2A2, CD200R1, TNFRSF1A, FABP5, NGLY1, SCIMP, TMEM70, GPD2, MED7, NDEL1, PLAGL2, DYNLL2, IL1A, IL10RA, GNG2, NUPR1, SAP30, MBP, ARHGAP30, CEP170, STOM, FAM76A, STAM, CNOT9, TBC1D9, FKBP15, PNPO, CEBPD, SLC31A1, STARD3NL, CXCL2, DOK3, EEIG2, ETS2, KIF1B, CD163, CD48, SKIL, PIK3R1, ZNF292, IVNS1ABP, VASH1, ZFP36L2, PLXNA1, PTPN1, IL1RAP, PPIG, RGCC, TICAM1, CYTIP, MBIP, ZBED1, FBXL20, ABL2, AHR, CYP7A1, IL23R, TBC1D10B, CD40, NFKB1, TCP11L2, PLEKHO2, ZNF648, THAP3, INSIG1, TXNRD1, RIT1, PPP1R18, ZBTB7B, IER5L, SOD2, ATOSA, ERBIN, MCM7, UBR5, PHF3, SLC61A1, RNF19B, PTGES, RYBP, PPARG, DMXL2, GADD45A, ACSL4, SRXN1, MAEA, UQCC4, RMP64, SLC46A3, ST3GAL6, EIF4EBP2, TRIM24, CBL, IKBKE, SGPP1, RNF114, RAPGEF2, MAP3K14, PHLDA2, SETD4, JAG1, NFIC, ARHGAP35, POLR1G, NLRP3, RAF1, DGKZ, VEGFA, TNFAIP3, ARHGAP25, ENTPD7, CRLF3, ZBTB33, TSC22D4, TXNIP, ERRFI1, RAB11FIP4, USP4, UGCG, MOB3A, BATF3, CCDC82, TM2D3, CTCF, KLF13, TUBB2B, TXLNG, SPSB2, PSTPIP2, VLDLR, NAB1, DNAJB4, SNX10, CYTH1, YPEL3, RIN3, CCL3L1, GLA, NR1D2, CCL4, MRPL16, FAM177A1, HDHD3, ORAI3, AMIGO3, LDB1, CFL2, PLK2, ANKMY2, ANKRD28, SAMD9, HIPK3, RNF169, TNFAIP6, TRIM8, SLC66A2, XKR8, TNIP3, FAM120B, FLI1, BTG2, ACAP2, BRD3, SLAMF7, LAMP2, PGP, MEAF6, ZFP36, FMNL3, RELL1, DENND10, C5AR1, DZIP1L, TOPORS, TNRC6B, DENND2D, IL23A, PAQR8, TFEC, IL10RB, PDLIM5, PIK3IP1, AASDHPPT, IGF2BP3, PDCD1LG2, MITF, TASL, IL18, MARCKS, HSPH1, USF1, PRR14L, ACSL1, CDK12, PPP4R2, RNF103, NPC1, SKI, C9orf152, WDR44, MTCP1, FOXO3, TRAF1, FAM111B, CDK7, SRGN, EXOSC4, TLNRD1, KLHL24, KDM2A, MEPCE, TRIM36, ENPP1, SMAD2, ELOVL7, HILPDA, SLC4A7, NFKBIE, SCAF11, RAB7B, SERTAD3, VCAM1, IFIH1, LIMK1, CYLD, TNFSF9, PHF11, PLK3, TXLNA, CHD8, ANXA1, SNAPIN, PAG1, KHNYN, SRSF7, B3GNT3, ARG2, KMO, CYP1B1, NMRAL1, PIK3R5, PRDM1, SPART, TMEM203, PDE4B, PMAIP1, MKKS, NFE2L2, ZFAND2B, SLC25A19, NIBAN2, ANKRD50, ATP1B1, RSBN1L, EXTL3, GEMIN7, SMAD9, C1orf74, MAP3K3, AVPI1, RXRA, THAP11, SMARCA5, ZNF75D, FOS, RAB32, CASP10, KDM6B, COG3, ARID1A, UBC, OGFOD2, MAP3K5, TFRC, RB1CC1, BAZ1A, GTPBP8, RELB, UBAP2, SLC38A2, DOT1L, RSAD2, KLHL21, OTULINL, IRF8, MIIP, FAM20C, WBP1L, ZC3H12A, VSIR, LONRF3, ORAI1, YPEL5, GRB2, CALCRL, TNF, GCNT1, FEZ2, PLEK, WDR12, MAFF, MAP3K1, SGMS2, SOX4, ADM, SNX16, INHBA, RIGI, CLIC4, CSNK1G1, SUSD6, TIPARP, RUNX3, HNMT, NME7, HHEX, COMMD5, H1-4, BHLHE41, ISG15, ELF2, MKNK1, LCP1, P2RY14, ZCCHC2, H2AC20, IRF1, NFKBIZ, SLC71A2, CXCL8, SMAD7, ELK1, PPIL4, PRKCQ, STX11, ETV3, RHOG, CTNNA1, DUSP5, TGFA, ZC3H6, BCL3, SOS2, STAMBP, CDC42EP2, PGM2, MAPKAPK3, MYO1F, IRAK3, CHD9, GTF2B, TYSND1, ITGB8, CCL5, KLHL28, C21orf91, ERI1, SRSF3, HBP1, KLF10, AAGAB, CFLAR, SRSF5, MAP4K4, RSF1, B3GNT2, TRAPPC4, TRIP10, TMEM47, SLC35G1, SLC1A5, IL4R, IRF2, RELA, HERC5, BTG1
Column: pnas.2201288119.sd03.xlsx-Sheet2-Unnamed_1

Genes (1493): COLEC12, H2AJ, ELL2, SYNGR2, DNAI3, CALCOCO1, GTF2I, GALNT10, COMMD6, SLC5A10, DRAM1, IK, C5AR1, ING2, SCAMP2, RAB9A, CREB3L2, DDHD1, CITED2, HK3, RASSF4, ABHD12, ALDH2, NAGLU, METTL23, CKAP5, LRP1, FHL3, SNX21, RMND5B, ZFAND2A, CHD9, RRAS, RPS6KA4, FAM217B, SOD2, RUNX3, HACD4, CYP7A1, MCMBP, NCOA4, PBXIP1, RMND5A, NFKBIL1, SAV1, ERGIC1, SLC6A6, ABHD6, CSF1R, RDH13, SHTN1, RAF1, TYSND1, CLEC7A, SLC1A3, SCAP, RGS10, TLK1, ACKR4, ADORA2A, IVD, ULK1, CIDEC, TAOK2, RPP25L, CALM2, SLC61A1, SRP68, NCK1, C14orf119, ETV3, DENND10, PTGR3, NDUFS2, PKIB, RFC2, APC, RPS28, CYFIP2, RAB11B, IARS2, DUSP1, SOCS5, YTHDF3, TRPS1, LIMK1, WAS, RECQL, GALK1, REEP5, TMEM70, MCM10, SECISBP2L, ZFTRAF1, PAK1, SLC7A11, KLF13, DDIT3, KLF9, ACOD1, ADCY5, ARRDC2, PFN1, SPSB2, TBC1D10B, RPRD2, BTBD2, UBTF, ABCB10, PUM2, MGLL, DHRS7, ITGA4, TSPAN3, CYBC1, OXLD1, TNFAIP8, FYN, DCLRE1B, PSMB2, TMEM140, KLHL36, TAPT1, IER3, CTCF, KLHL11, NAT9, SLC71A2, TRIM4, RIPOR1, ITGAL, GAPVD1, ACTN4, CDKN1B, CD274, MCCC2, ZFYVE1, YY1, ADD1, PLP2, SLC66A1, TIMM8B, RNF135, BRD2, TNFAIP2, HMGB2, PRNP, HLA-DRA, NCF2, VEGFA, PARP11, CDIPT, PLEK, SMPD2, EIF3A, SMARCA2, BAHD1, STX7, ISG15, ZMYM6, SRGN, SLC25A28, SUSD3, RFX2, SLC46A3, SLC17A5, ZDHHC3, SEC62, TASL, FAM53A, RASA1, MRPL34, ELF2, TRIB1, CYCS, PQBP1, TFRC, KIAA0513, ORAI1, LONRF1, GCK, CMBL, SEC23B, EPCAM, ZNF277, SERBP1, C1QA, DOCK8, RPS6KA5, CLIC4, B3GLCT, BTG2, CREG1, ASAH1, FBXO32, ATP6V1B2, SLC19A2, FUNDC1, ABRAXAS2, MEF2A, NCF1, CDC42EP4, CASTOR1, CARD19, PSMD14, SNAPIN, DDI2, PLAC9, DR1, MITF, CHD8, PIK3AP1, NMI, NR2F6, WSB1, TNFRSF1B, TOB2, RPL37, ANKRD66, METTL8, ATG2A, TM2D2, FRMD4B, IL17B, PTBP3, CKS1B, RAB14, STRADA, TBC1D20, GPR180, PHF12, P2RY1, ENKUR, SLBP, AOAH, LONRF3, FABP5, ZNF322, IRAK2, CYBA, ARG2, SLC35G1, ZXDC, KCNAB3, ARPC1B, EPB41, HACL1, POLM, EIF2B4, SPG21, CARD6, IFNAR1, RNF213, LFNG, ASCC1, PTGES, SPIDR, SYF2, GINM1, ICAM1, CSK, CD84, CYBRD1, ANKMY2, AFTPH, ANXA1, ACSL1, TNRC6B, UBB, STX11, DYNLL2, NFYA, RAP2B, COTL1, RAD9A, RPS26, RNF20, COPS2, RAB21, DDA1, DENND2D, PFDN2, VSIR, MAP1S, FOS, MAP3K1, IKBKE, S100A8, TNF, H6PD, VEZF1, UBL3, ZC3H12C, DUOX2, SIRT1, SEC61G, HS1BP3, TBC1D9, ARID4A, MRTFA, BLVRA, PPM1J, DHX29, CRTAP, S100A12, CAST, ATP5ME, CLASP2, ORAI3, MAP3K3, USP22, CHPT1, SDE2, PLAC8, SOX15, TFDP2, GDE1, DOP1B, NPRL2, TLN1, TLR8, DOCK2, TST, EIF4EBP2, CD302, KHSRP, UBR5, CA13, RBM12B, HADH, SLC31A2, SAMD9, S100A10, ADAM10, DMAC2, SCP2, BDKRB2, CFLAR, SRRM1, MDFIC, GGA2, EVI2B, RP2, KDM2B, MFAP3, ADISSP, POLD2, ERO1A, RETREG2, NIPAL3, SMUG1, CAMLG, DRC12, RNF6, PARP1, ARHGDIB, ITGB5, YPEL3, SNX10, VCAN, RAC1, DHX58, CAMK2G, MX2, TRUB2, NDRG1, MICAL1, YTHDF2, SLC27A6, TTC9C, ANKRD28, NFKBID, LRRC59, ROGDI, ANXA4, RHOG, TBC1D9B, SRGAP1, MTSS1, FAIM, RAC2, RABEP1, XPO1, NPL, STXBP5, DAGLB, FBXL5, GLT8D1, TMEM43, NTN4, DOCK11, SDHB, ISYNA1, CSKMT, TIMP1, PCCB, SLC7A5, LAS1L, IQGAP2, KLF3, CSPP1, TTYH2, CASP3, IFIT2, ZBTB33, HSD3B7, PMP22, MSL1, PPM1D, PPIG, ITGB8, NKG7, PRR5L, TIMP2, NUFIP2, SRSF7, SIN3A, CD14, MKKS, DCBLD2, VAV1, PDGFC, MOSPD2, PEF1, PARP4, FAM120B, FAM53B, KIF13A, RFTN1, CLIC2, MIDN, RSAD2, RBM15, RAB32, CDC42EP3, UNC50, FABP3, NDEL1, NCOA7, C1QB, B9D2, FLOT1, LBR, ZDHHC9, GPR84, CEP170, CNPPD1, ARSG, MEIOB, TRAF3IP3, CYP27B1, WASL, NUP85, C19orf12, DUSP28, LAPTM5, DUSP2, OGFRL1, MBNL1, SDHAF1, NFKBIZ, GPNMB, NFKB2, TAF1D, ST3GAL6, DEDD, CTNNBIP1, REEP1, DICER1, AP1S3, OSBPL1A, CDC26, WBP1L, BRD3, SCAND1, CAMKK1, ADM, CSTF2T, NR3C1, BTK, CHD3, ARG1, SMARCC2, RBM48, CTTNBP2NL, PARP12, GYG1, PLAAT3, PPP3CC, TNFAIP6, TGFBR2, DPM3, CD68, NT5C2, EHD1, CNNM3, CTDSP1, MCAM, ZFP36L1, MRPL12, DNMT1, CACUL1, ANKRD10, TRIP10, PHF13, ENSA, TMEM237, EPHX1, SOS2, TANC2, ADAM28, RPL10A, CALHM2, PLEKHO1, NUPR1, TPST2, TSC22D4, VPS11, SIGMAR1, KLF5, U2SURP, RRP1B, CD37, RNF181, HRH1, ZBTB7B, LDB1, EML4, NECAB3, CEP250, QRICH1, AFF1, C2CD2, CEP68, HNMT, ARRB2, SLC27A4, MPP1, PPIL4, ALCAM, PRP4K, FKBP15, RABGAP1L, ERI1, SRXN1, THAP5, USP4, H2AC20, SLC26A11, POP7, RMP64, TCF7L1, SNX2, LYST, CREM, LONP2, PSMA2, ENTPD7, WDR81, RNPEPL1, RDH14, TAP1, BLTP3B, NAPEPLD, CLCN6, PARP2, UPP1, RPIA, ELF4, SLC44A4, TRIM22, KDM4C, VPS18, CNPY3, MRPS34, UCP2, ZNF217, TMEM150B, DYRK2, ZC3HAV1, PSAP, TENT4B, INSIG1, SNUPN, TRIM25, MGAT5, DHX40, PNRC1, PLCL1, ZRANB2, NBR1, GNAI2, DESI1, PYGL, RRAGD, SSH1, MIIP, SGPP1, TLR2, LPIN2, OTULIN, CORO1A, SERTAD3, CFD, MARCKS, CIAO2A, MRPL28, DALRD3, SCRG1, AGPS, SLC25A33, NDUFS3, CDC5L, IRF7, PPP2R5A, H1-4, TSTD2, SREBF1, GPAT4, SMIM19, ZCWPW1, NSRP1, CIPC, C9orf152, SMC6, CCDC107, PCMT1, PLEC, TMEM254, KLHL15, FAM20C, RAMP2, GLA, MT-ND3, EXOC1, GYS1, ZFYVE21, SDC4, FGR, PRR5, IFFO1, ATP6V0A1, SIAH2, ESD, SLC20A1, KRCC1, MAF, C2orf68, EPS8, BIRC3, TMEM101, RNF166, OXSR1, SNAP23, OLFM1, DYRK1B, DHRS3, CPT1C, ADO, LRRK2, TNFSF12, NXPE3, TSPAN2, KANSL1, FAM149A, KIAA2013, MAPK1, BCAR3, LRRC57, JAG1, PPP1R3E, RDX, SEPTIN11, SLC2A8, TMEM238, NFKB1, JRKL, TMEM192, RUFY1, MYNN, PSMA5, GATAD1, STX2, CSNK1G3, CIB1, SNX24, PPFIA3, RSBN1L, STK26, RSF1, LEPROT, SEC24D, XG, SLC29A1, ARHGEF4, ATP2B4, STAT1, SERTAD2, ZNF385A, TXNDC16, AGPAT2, HPS4, CNOT6L, VDR, GPI, MKNK1, CREBRF, PTGER4, CAMK4, TNFRSF1A, SKI, PPP1R15B, ATP2A2, IFITM3, TRMT10B, PARP14, TCF7L2, ACOT4, SAP30L, STAU1, IL1A, IL27, CD40, KLHL24, ZEB2, MFHAS1, NFIC, DHX34, HMOX1, CA14, MVP, MOV10, INPP5D, PPARD, PLAUR, NR1D2, CCDC71, SF3A1, ZNF622, RBM18, ARID1B, SLC35C1, ATXN2, RBM38, PSMD7, SYAP1, IER5L, PLA2G7, PGM2, UBXN11, ARHGAP17, DCXR, RIN3, C1orf174, NDUFB10, EXOSC7, NLRX1, ENPP1, RCAN3, TBCC, ECI2, LRRFIP2, OXA1L, MAP2K7, CD200R1, ARHGAP9, NR1H3, BAK1, ASPSCR1, LRCH4, VLDLR, FGF10, DBR1, WIPI1, COMMD3, TNFSF9, HACL2, MIMS2, IKBIP, CYTIP, XPC, LIPA, MCRIP2, ADNP, AIFM2, SLC2A5, RASA2, DMXL2, GAS7, PLEKHF2, TKT, GPD1, PLSCR1, ZFC3H1, MAST3, TSHZ1, RSRP1, TPM3, TPGS1, MREG, BRI3BP, NIPSNAP2, EPB41L3, SLC23A2, C11orf68, BMF, HCFC1R1, CHRNA9, POLR1D, NAAA, AGAP3, DDIT4, S100A9, SLC7A1, RANBP10, LAT, TMEM86A, FHIP2A, BATF3, CMPK2, MED4, RNF167, FEM1B, CXCL2, HDHD3, ZFP36L2, TSEN34, SELENOH, AXL, AMIGO3, LY96, FOSL2, DHRS4, STX4, DDX17, PRCP, GTF3C1, WDR91, PIK3CG, ITPRIPL2, ATF3, GPSM3, ARRB1, PON2, RNF44, ADD3, SNX6, CYB5R1, HAAO, FLVCR2, CENPH, DZIP1L, ALAS1, PNP, MED13L, P2RY14, PTTG1IP, FLI1, EGR2, LTBR, CDC42SE1, GNPTAB, NECAP2, ADCY7, ZNF395, ACSL4, GNG2, ACOX1, ABHD17A, SGPL1, KDELR3, PLEKHG6, MID1IP1, WASHC3, KLHL9, APRT, HSPA13, PLXNC1, NUMB, EIF4A2, TM2D3, LNPEP, GNA13, ZZEF1, CORO1C, PRKAA1, GNG10, MNT, ARL16, CSF3R, UQCC6, FBXL3, CCL20, TNIP3, PIK3IP1, SMCHD1, TBC1D2B, PTPN6, ATP5F1C, SGSH, SCIN, EZR, LTA4H, IRF2, ZNFX1, ACADS, TLR3, CNOT1, SARAF, EIF2B2, BICRAL, GCLM, PHACTR2, KLHL5, CYB561D1, BACH1, NAB2, ARF6, RAB1A, VIM, NADK2, HMG20A, TPRN, APPL1, FBXO39, RBL2, NFATC1, NAGA, NIBAN2, RAB31, PDXK, TGFA, SIK2, APH1A, UTP3, NAMPT, BMP1, ZNF800, RAB35, SMAD7, MAN1A1, STRIP2, ANTXR2, TEX264, FAM91A1, SLC29A3, ENG, RAB7B, TMA7, UBE2L6, IFI6, FAM8A1, ERLEC1, SLC12A7, PHYH, GALK2, B3GALT4, TNFAIP3, RAB11FIP4, MAZ, SNX18, SIAH1, NPC1, IFNGR1, ARID1A, DUS2, SMPDL3A, IFT25, COMMD5, PBX3, UBE2S, STX12, CLCN7, RAB11FIP2, PLCL2, NEK6, GLIS3, ST14, ZFP36, SYDE1, EMILIN2, MED11, UBN2, GLUD1, HERC5, MTCP1, ANG, NFE2L1, NRP2, NFKBIA, PARN, SEL1L, NRDE2, XBP1, NFIL3, MYD88, STAT6, ZKSCAN1, LACTB, RPS21, MYO9B, HHEX, PLEKHA2, NOTCH2, KBTBD3, ATOSA, MTLN, CIART, GAS2L3, MBOAT1, METTL14, INHBA, ABCA3, HAPSTR1, NMT1, GADD45A, PDK3, BCL10, ABR, UGP2, EEF2K, ERG28, RFX1, UBR1, SSR1, ATG12, ATG16L2, ZNF444, EIF2A, PKN1, SCIMP, GLRX5, MSMO1, RNF149, ATXN7L3B, SGK3, HERC6, KIF7, IFIT5, RCBTB2, ENPP4, NAGK, PNKD, NTHL1, RPS6KA3, PON1, EVA1B, IL23A, TCEAL1, MYL6, P4HB, TRIM59, AKNA, RELL1, ID2, ATP5MC3, SPG11, ACSL5, ZNF706, IL1RAP, MRPL2, SAP30, TMEM60, RIGI, BAZ2B, REST, GK5, PDE4B, UNC119, TIPE2, EIF2AK3, NACC2, TCP11L2, SLC39A10, CCL3L1, TTC8, CASP10, OTULINL, SLC25A12, GNA15, ATP2B1, DLGAP5, TRPV2, P2RY11, SEMA4D, MLLT10, SETX, ABHD3, PLA2G2D, UBASH3B, DBNDD2, ZC3H6, RNF103, PARP9, HDAC5, INPP5F, NT5C, SCPEP1, CCDC85B, HSPB6, GALNT1, SYNE2, CEBPB, JOSD1, COPG2, MTA1, BCL6, PDCD4, DPY19L3, ABCC5, CYP4V2, DPYSL2, IRF8, GALNT6, ODC1, SH3BGRL3, ZBTB7A, JDP2, GPANK1, MORF4L1, SNX14, KLF10, EMC10, EPB41L2, MAPKAPK3, TMX4, DOK3, ANPEP, CDK19, LCP2, CCM2, MMD, ERLIN2, DECR1, DENND4C, KHDC4, SLC60A2, CAVIN1, RHOC, LSM7, TASOR, GSTK1, CAT, PRAM1, PCBD1, CTU2, BRI3, LIMA1, COXFA4L3, UAP1L1, RPL38, TMBIM6, ZNF12, TNFSF13, PPP1CC, DAG1, PSMB9, ETS2, SLC15A3, SMAD2, RGS19, ATP13A3, PHF3, KLHL22, RNF123, PCMTD1, PEX12, GLIPR1, DGKZ, NADK, HDGF, CIRSR, HK2, GPR137B, USF2, ZNF580, CDC42BPA, RUNX1, LRRC8D, FTL, SOX4, CD47, CHRAC1, RO60, TCFL5, ACAA1, ZFHX3, CD53, FGD1, PDS5B, VMP1, CYREN, ATXN2L, FGD4, PEX3, MALT1, ANKRD49, OAS2, NUP37, CSGALNACT2, ACP4, LITAF, MYO1F, HBP1, SLC31A1, SLC43A3, NDUFAF2, PDE3B, PAFAH1B3, KIF1B, TMEM106A, RARA, IDO1, SLC11A2, UQCC5, DPH3, VEGFB, TTYH1, USP10, CXCL8, GLTP, ZC3H12A, PAQR8, AKR7A2, CCL4, IVNS1ABP, PSMA3, KCTD17, SLC3A2, RGCC, FBXL15, TPMT, LANCL1, FZD4, SESN3, IFI44L, TERF2, TSPAN31, SPTBN1, KAT8, RIC1, ST6GAL1, CSRP1, PELO, STARD3NL, CLN8, POFUT4, RXRA, METRNL, AP5B1, LACTB2, MXD3, AGFG1, NFAM1, ARHGEF10L, ALAD, KLF16, SPTY2D1, CD163, ATP1B1, ELOVL7, DDX41, DOCK10, UBAP2L, ATP6V1A, PSMA6, NUB1, DIXDC1, ECHDC1, SMIM26, CRLF3, SPHK2, HPS3, SUSD6, PLEKHO2, PRKCD, ANAPC16, RPUSD3, RSPRY1, RFFL, INTS8, TXNRD1, MKNK2, FNIP2, SLC8A1, DENND3, ARHGAP45, CCDC50, SLC25A36, FAM177A1, CCNL1, GPX1, SP3, KLHL21, PDIA3, TFEC, AP1G2, STEAP3, ARHGAP25, GEMIN8, ALPK3, GCNT1, SLC35F5, SNX33, UTP6, NOP53, USP18, TNFRSF13B, SPP1, PEDS1, CD48, ATAD1, HERPUD1, IFIH1, DTD2, MAP7D1, TMEM145, CYP20A1, RASGRP1, ACSS2, GOLIM4, ZBTB38, SASH3, TERF2IP, SON, CBR3, CCL5, STOM, SIPA1, IL17RA, PTGR1, CLEC5A, ARHGAP30, SNW1, STAB1, ZDHHC8, SH2D6, SLC27A1, GEMIN7, NPAS1, CEBPD, WDR45, NEXN, FAABTP, TIMM13, BHLHE41, TMEM50B, KLHDC3, AVPI1, MAT2B, DLL1, IRF1, GBE1, ACSS1, YIF1B, TOR4A, FGFRL1, ETHE1, SMAD9, TMEM131L, IPMK, CTSZ, THYN1, FOXO3, ITIH5, TXNIP, CRK, MBNL3, S100A13, COX15, BIN2, PARM1, PRKCE, CISD3, THEMIS2, PSMD3, ELF1, DGKD, MSH2, IRAK3, ARFIP1, KLHL28, YWHAH, IFIT1, KLC4, KLHL27, UBE2R2, PDCD1LG2, ITCH, TNIP1, ACAP2, TP53INP1, FMNL3, CIDEB, CTSD, PYCARD, MAN2A1, LGALS3, PGRMC2, MBIP, ZNF596, NUDT16L1, SLAMF7, CSNK1A1, MEX3D, ZFAND5, ISG20, FUOM, MGAT1, CD300C, PDE6D, ZFP30, WDR44, MINK1, STIM1, ISOC1, PNPLA2, RNF146, CWF19L2, SMC4, SUN1, HEXIM2, UBTD1, USP19, CCSAP, PPBP, CFP, MSH6, KMT2E, GPR108, TAF7, SAMD4A, RBM12, DNAJB1, LMNB1, ATG4C, CAMK1, MED7, VPS13C, LAMB1, FLOT2, ZNF251, THAP11, PADI2, EPSTI1, SLK, TMEM65, TNFRSF21, TMEM106B, TWF2, FXR1, MTHFR, CLEC11A, AAGAB, TSPAN14, ATP5MK, UBE2T, EPS15, AP1S1, APOBEC3B, SEPTIN7, ACAT2, NRROS, MANF, CORO1B, SFMBT1, B3GNT3, TRIM8, SRSF5, FUCA1, MEAF6, DSC3, CPPED1, CCNG1, GALNT2, CALCOCO2, MX1, MGA, CHCHD10, CXorf38, ADSS2, CERT1, PSME1, SLC36A4, ELOVL5, CCDC142, SSR3, TSSK4, HSD17B14, CTNNA1, LAP3, MRPL41, GIT2
Column: pnas.2201288119.sd03.xlsx-Sheet2-Unnamed_10

Paper: PMC9171760 (part 4 of 8)
